Source: Rummagene, which extracts columns of genes from supplementary tables. Genes are given as human symbols even where the study used another organism, and not in the table's order.

Genes (8): RPS13, RPS15, RPS16, RPS17, RPS18, RPS19, RPS20, RPS21
Column: nursing-v9-e74942-s002.pdf-56-S11; nursing-v9-e74942-s002.pdf-335-Unnamed_0

Genes (7): RPS23, RPS24, RPS25, RPS26, RPS27, RPS28, RPS29
Column: nursing-v9-e74942-s002.pdf-57-Unnamed_0

Genes (15): FAU, HTR1E, RPS16, RPS17, RPS18, RPS19, RPS20, RPS21, RPS23, RPS24, RPS25, RPS26, RPS27, RPS28, RPS29
Column: nursing-v9-e74942-s002.pdf-79-S15

Genes (6): RPS13, RPS15, RPS16, RPS17, RPS18, RPS19
Column: nursing-v9-e74942-s002.pdf-143-Unnamed_0

Genes (7): RPS20, RPS21, RPS23, RPS24, RPS25, RPS26, RPS27
Column: nursing-v9-e74942-s002.pdf-144-Unnamed_0

Genes (11): RPS13, RPS15, RPS16, RPS17, RPS18, RPS19, RPS20, RPS21, RPS23, RPS24, RPS25
Column: nursing-v9-e74942-s002.pdf-168-S5

Genes (7): RPS16, RPS17, RPS18, RPS19, RPS20, RPS21, RPS23
Column: nursing-v9-e74942-s002.pdf-219-Unnamed_0

Genes (6): RPS24, RPS25, RPS26, RPS27, RPS28, RPS29
Column: nursing-v9-e74942-s002.pdf-220-Unnamed_0

Genes (10): RPS13, RPS15, RPS16, RPS17, RPS18, RPS19, RPS20, RPS21, RPS23, RPS24
Column: nursing-v9-e74942-s002.pdf-242-S11

Genes (10): RPS15, RPS16, RPS17, RPS18, RPS19, RPS20, RPS21, RPS23, RPS24, RPS25
Column: nursing-v9-e74942-s002.pdf-294-Unnamed_0

Genes (6): FAU, HTR1E, RPS26, RPS27, RPS28, RPS29
Column: nursing-v9-e74942-s002.pdf-295-Unnamed_0

Genes (11): RPS18, RPS19, RPS20, RPS21, RPS23, RPS24, RPS25, RPS26, RPS27, RPS28, RPS29
Column: nursing-v9-e74942-s002.pdf-310-S17

Genes (5): RPS23, RPS24, RPS25, RPS26, RPS27
Column: nursing-v9-e74942-s002.pdf-336-Unnamed_0

Genes (11): FAU, HTR1E, RPS20, RPS21, RPS23, RPS24, RPS25, RPS26, RPS27, RPS28, RPS29
Column: nursing-v9-e74942-s002.pdf-343-S19

Paper: PMC12829893
